Source: Rummagene, which extracts columns of genes from supplementary tables. Genes are given as human symbols even where the study used another organism, and not in the table's order.

Genes (6): ABO, CCL5, SERPINA1, IRAK2, MAP4K4, IL5
Column: v1.xml-Table_3-Unnamed_1

Paper: PMC3652473
